Paper: PMC10937150
Source: Rummagene, which extracts columns of genes from supplementary tables. Genes are given as human symbols even where the study used another organism, and not in the table's order.

Column: mmc2.xlsx-Supplemental_Table_1-Gene; mmc3.xlsx-Supplemental_Table_2-Gene; mmc4.xlsx-Supplemental_Table_3-Gene
Genes (11): MT-ATP6 MT-CO1 MT-CO3 MT-CYB MT-ND1 MT-ND2 MT-ND3 MT-ND4 MT-ND4L MT-ND5 MT-ND6
